Paper: PMC5389937
Gene lists read by software from the paper's tables and supplementary files (Rummagene). Names were converted to human gene symbols, whatever the organism studied; row order is not kept.

Column: v1.xml-Table_2-Factor
Genes (20): IL9 IL17A IL6 VEGFA IL2 IL18 IL13 IFNG TNF IL27 TGFB1 IL1A IL1B IL4 IL31 IL5 LIF IL3 IL10 IL22
